Paper: PMC10714915
Source: Rummagene, which extracts columns of genes from supplementary tables. Genes are given as human symbols even where the study used another organism, and not in the table's order.

Column: crc-23-0154-s01.docx-0-Antibody
Caption: Immunoblotting was performed as described previously (25, 26). For antibodies, see **Supplementary Table S1**  Supplementary Table 1. List of antibodies used in this study  Click here for additional data file
Genes (9): ACTB ATF5 BAD BAK1 BAX BBC3 BCL2L11 BMF FOXO3
